Paper: PMC3525097
Source: Rummagene, which extracts columns of genes from supplementary tables. Genes are given as human symbols even where the study used another organism, and not in the table's order.

Column: 1479-7364-1-5-381.nxml--Approved_gene_symbol
Caption: Committee and the NCBI UniGene websites using 'cyclophilin', shows 15 putatively functional genes and **2**  List of putatively functional human cyclophilin genesPPIAPPIAL3PPIBPPICPPIDPPIEPPIFPPIGPPIHPPILIPPIL2PPIL3PPIL4PPIL5PPIL6
Genes (13): LRR1, PPIA, PPIB, PPIC, PPID, PPIE, PPIF, PPIG, PPIH, PPIL2, PPIL3, PPIL4, PPIL6

Column: 1479-7364-1-5-381.pdf-2-Approved_gene_symbol
Genes (14): LRR1, PPIA, PPIB, PPIC, PPID, PPIE, PPIF, PPIG, PPIH, PPIL1, PPIL2, PPIL3, PPIL4, PPIL6
